Paper: PMC13535325
Gene lists read by software from the paper's tables and supplementary files (Rummagene). Names were converted to human gene symbols, whatever the organism studied; row order is not kept.

Column: cir-25-1602_figure_s2_supps2.pdf-0-SPP1
Genes (52): NDRG1, ACTN1, CD68, LDHB, ACTN2, COL6A2, ATP6AP2, ICAM1, POLR2K, VDAC1, PSMD14, HMOX1, TPI1, ADRM1, SPHK1, CDKN1A, PGK1, ITGB3, VIM, ANPEP, APP, MMP9, EXT1, TCIRG1, DLX5, PFN1, RBX1, CTSK, ANXA1, ITGAV, ATP6V1B2, S100A4, BCAP31, ANKH, DYNLL1, PPIA, IBSP, CD276, COX5B, TUBA8, ACP5, ITGB1, GUK1, ALDOA, YWHAG, ENO1, HINT1, RAC2, CD82, NDUFS8, YWHAQ, ARL6IP1

Column: cir-25-1602_figure_s2_supps2.pdf-0-PPIA
Genes (50): DYNLL1, PGK1, ANXA1, ARL6IP1, CTSK, DLX5, ITGB1, TUBA8, CD82, ADRM1, COL6A2, ANPEP, RAC2, EXT1, ACTN1, ITGAV, HINT1, BCAP31, MMP9, ATP6AP2, ITGB3, TPI1, POLR2K, VIM, PSMD14, RBX1, GUK1, TCIRG1, CDKN1A, HMOX1, IBSP, NDUFS8, ACP5, ANKH, ALDOA, S100A4, CD68, COX5B, LDHB, ENO1, CD276, VDAC1, PFN1, SPHK1, APP, ICAM1, NDRG1, SPP1, YWHAQ, ATP6V1B2
